Paper: PMC7184603
Source: Rummagene, which extracts columns of genes from supplementary tables. Genes are given as human symbols even where the study used another organism, and not in the table's order.

Column: 41598_2020_63928_MOESM1_ESM.docx-1-Gene
Caption: and 2,645 probands from the Pediatric Cardiac Genomics Consortium (PCGC) study (see Supplementary Table **S1**)  Supplementary Information
Genes (226): ABI2 ADCY5 ADCY9 ADGRL2 ADNP AGAP2 AGO4 AHNAK AK8 ALDH5A1 ANK2 ANK3 ANKRD11 ANP32A APH1A ARHGAP30 ARHGAP32 ARHGAP5 ARID1B ARIH1 ARVCF ARX ASH1L ASPNAT ASXL3 BLTP2 CACNA2D3 CAPRIN1 CASK CCDC88C CCSER1 CDC42BPB CDC45 CDH10 CDKL5 CERT1 CHD1 CHD2 CHD4 CHD7 CHD8 CHRNA7 CREBBP CSMD1 CSTF2T CTNNB1 CTNND2 CTTNBP2 CUL3 CUL7 DCX DDX3X DHX9 DIP2A DLG2 DLG4 DLGAP1 DNAJC6 DOCK8 DSCAM DVL3 DYRK1A EP300 EP400 EPHB2 ERBIN FAM8A1 FOXP1 FOXP3 FRYL GABRB3 GALNT18 GIGYF2 GLI2 GPRIN1 GPS1 GRB10 GRIA2 GRIN1 GRIN2A GRIN2B GTPBP4 HDAC9 HECTD1 HIVEP3 HUWE1 ILF2 IQGAP3 IQSEC2 ITPR1 KAT2B KAT6A KATNAL2 KCNH1 KCNH3 KDM5B KDM6B KIRREL3 KMT2A KMT2C KMT2E KMT5B LAMC3 LHX1 LRRFIP1 LZTR1 MAGEL2 MAP3K1 MECP2 MFRP MKI67 MOV10 MYH9 MYT1L NAA15 NAV2 NBEA NCKAP1 NCOR1 NEMF NFIA NIN NISCH NLGN3 NLGN4X NOTCH1 NR2E3 NRXN1 NSD2 NTM NTNG1 NUAK1 PARD3B PASK PAX5 PCOLCE PHF2 PHF3 PHF7 PHIP PIK3CA PLXNA3 PLXNB1 POGZ PPM1D PPP2R5D PROX2 PSEN2 PSMD12 PTEN PTK7 PTPN11 RAB2A RALGAPB RANBP2 RELN RIMBP2 RIMS1 RNF38 RPL19 SCN1A SCN2A SETBP1 SETD2 SETD5 SHANK1 SHANK2 SIN3A SLC6A1 SLC6A8 SLC9A3 SLITRK5 SMAD2 SMAD4 SMARCC2 SMC3 SPAST SPP2 SPRED2 SPTBN1 SRCAP SRGAP2 SRGAP3 SRM SRRM2 ST3GAL6 STAG1 STXBP1 STXBP5 SUPT16H SVIL SYNCRIP SYNGAP1 TANC2 TBL1XR1 TBR1 TCF4 TCF7L2 TECTA TLK2 TNRC18 TNRC6B TRIO TRIP12 TRRAP TSC2 TUBA1A UBN2 UBR3 UIMC1 UNC80 VCP WAC WDFY3 WDR33 WDR45 WNT7B WNT9A YTHDC1 ZBTB45 ZC3H14 ZC3H4 ZFHX3 ZMYM2 ZMYND11 ZNF292

Column: 41598_2020_63928_MOESM1_ESM.docx-3-Random_Group1
Caption: and 2,645 probands from the Pediatric Cardiac Genomics Consortium (PCGC) study (see Supplementary Table **S1**)  Supplementary Information
Genes (10): ARHGAP35 BBS2 CRYAA FGFR2 FOXM1 LEF1 LZTR1 PPIP5K1 SCN5A UHRF2

Column: 41598_2020_63928_MOESM1_ESM.docx-4-Random_Group2
Caption: and 2,645 probands from the Pediatric Cardiac Genomics Consortium (PCGC) study (see Supplementary Table **S1**)  Supplementary Information
Genes (19): ANKRD12 CTNNB1 DNAJC13 DSCAML1 DUSP23 EEPD1 EFNB3 GC GRIK3 HNRNPU KRABD2 PNLIPRP2 POGZ RNF220 SLC26A2 SVEP1 TAGLN TMC2 ZNF174

Column: 41598_2020_Article_63928.nxml--Gene
Caption: Review of the top twelve NDD genes (PTPN11, CHD7, CHD4, KMT2A, NOTCH1, ADNP, SMAD2, KDM**5**)  Reported functions of the top 12 NDD genes (one-tailed binomial test p-value cutoff <2.18E-04, statistical significance after Bonferroni correction)ADNPCHD4CHD7DYRK1AFOXP1KDM5BKMT2AMED13LNOTCH1NSD2PTPN11SMAD2
Genes (12): ADNP CHD4 CHD7 DYRK1A FOXP1 KDM5B KMT2A MED13L NOTCH1 NSD2 PTPN11 SMAD2
